Gene lists read by software from the paper's tables and supplementary files (Rummagene). Names were converted to human gene symbols, whatever the organism studied; row order is not kept.

Genes (1267): A1BG A2M AAMDC AARS1 ABCB6 ABHD10 ABHD11 ABHD14B ACAA1 ACAA2 ACAD9 ACADM ACADS ACADSB ACADVL ACAT1 ACBD3 ACKR4 ACLY ACO1 ACO2 ACOT13 ACOT7 ACOT9 ACP1 ACSL1 ACSM2B ACSS3 ACTBL2 ACTG1 ACTN1 ACTN4 ACTR1A ACTR3 ACY1 ADD1 ADD3 ADH5 ADIRF ADRM1 ADSS1 AFM AGRN AGT AGXT2 AHCY AHNAK AHSG AIF1 AIFM1 AIMP1 AIMP2 AIP AK1 AK2 AK3 AK4 AK7 AKAP12 AKR1A1 AKR1B1 AKR1C3 AKR7A2 AKR7A3 ALB ALDH16A1 ALDH1A1 ALDH1B1 ALDH1L1 ALDH2 ALDH3A2 ALDH4A1 ALDH5A1 ALDH6A1 ALDH7A1 ALDH9A1 ALDOA ALDOB AMACR AMBP ANP32A ANP32E ANPEP ANXA1 ANXA11 ANXA2 ANXA3 ANXA4 ANXA5 ANXA6 ANXA7 AP1B1 AP1G1 AP1M1 AP2A2 AP2B1 AP2M1 AP2S1 AP3B1 APCS APEH APEX1 API5 APMAP APOA1 APOA2 APOA4 APOB APOC1 APOC3 APOD APOE APOH APOL6 APOO APRT ARCN1 ARF4 ARHGAP1 ARHGDIA ARHGDIB ARHGEF7 ARL1 ARPC1B ARPC2 ARPC3 ARPC4 ARPC5 ARPC5L ASAH1 ASL ASRGL1 ASS1 ATIC ATOX1 ATP1A1 ATP1B1 ATP5F1A ATP5F1B ATP5F1C ATP5F1D ATP5ME ATP5MF ATP5MG ATP5MK ATP5PB ATP5PD ATP5PF ATP5PO ATP6V0D1 ATP6V1A ATP6V1B2 ATP6V1C1 ATP6V1E1 ATP6V1F ATP6V1H AZGP1 B2M BANF1 BASP1 BAZ1A BBOX1 BCAM BCKDHA BCKDK BCL2L13 BCLAF1 BDH2 BGN BHLHE41 BHMT BHMT2 BKGD BLMH BLVRA BLVRB BMP4 BSG BST2 BUB3 C1QBP C1QC C3 C4A C4B C4BPA C5 C6 C9 CA1 CA2 CAB39 CAB39L CACYBP CALD1 CALR CALU CAND1 CANX CAP1 CAPG CAPN1 CAPN2 CAPNS1 CAPRIN1 CAPZA1 CAPZA2 CAPZB CASP12 CAST CAT CAVIN1 CAVIN2 CBR1 CBX3 CCAR2 CCS CCT2 CCT3 CCT4 CCT5 CCT6A CCT7 CCT8 CD2AP CDC37 CDC42 CDC5L CDV3 CEP152 CES2 CFB CFH CFL1 CHCHD3 CHDH CHMP3 CHMP4B CIAPIN1 CIRBP CISD1 CKB CLIC1 CLIC4 CLINT1 CLTA CLTB CLTC CLU CLYBL CMAS CMBL CMPK1 CMYA5 CNDP2 CNN3 CNPY2 CNPY3 CNTNAP1 COASY COL12A1 COL14A1 COL15A1 COL18A1 COL1A2 COL4A2 COL6A1 COL6A2 COL6A3 COPA COPB1 COPB2 COPG1 COPS4 COPZ1 CORO1A CORO1B CORO1C COTL1 COX17 COX4I1 COX5A COX5B CP CPM CPNE1 CPPED1 CPQ CPSF1 CPSF6 CPT2 CPVL CRIP1 CRIP2 CRK CRYAB CRYL1 CRYM CRYZ CS CSK CSRP1 CSRP2 CSTB CSTF2 CTNNA1 CTNNB1 CTNND1 CTSA CTSB CTSC CTSD CTSZ CTTN CUBN CUTA CYB5A CYB5R3 CYC1 CYCS CYFIP1 CYFIP2 DAB2 DARS1 DAZAP1 DBI DBN1 DBNL DBT DCD DCN DCTN1 DCTN2 DCTN3 DCXR DDAH1 DDAH2 DDB1 DDC DDOST DDT DDX1 DDX17 DDX39B DDX3X DDX5 DDX51 DECR1 DHX15 DHX9 DIABLO DLAT DLD DLST DMGDH DNAH1 DNAJA1 DNAJB1 DNASE2 DNM1L DNPEP DNPH1 DPP3 DPP4 DPT DPY30 DPYSL2 DPYSL3 DSP DSTN DTD1 DUSP23 DUSP3 DYNC1H1 DYNC1I2 DYNC1LI2 ECH1 ECHDC1 ECHDC3 ECHS1 ECI1 EEF1B2 EEF1D EEF1G EEF2 EHD1 EHD4 EHHADH EI24 EIF2S1 EIF2S2 EIF3A EIF3B EIF3E EIF3F EIF3G EIF3I EIF3J EIF3K EIF4A1 EIF4A2 EIF4A3 EIF4B EIF4G1 EIF4H EIF5 EIF6 ELAVL1 ELOB EMC2 EML2 EML4 ENO1 ENOPH1 ENPEP EPB41L3 EPHX1 EPHX2 EPRS1 EPS8L2 ERAP1 ERH ERLIN2 ERP29 ERP44 ESD ESYT1 ETF1 ETFA ETFB ETFDH ETHE1 EWSR1 EXOC2 EZR F13A1 F2 F9 FABP3 FAH FAHD1 FAM120A FAM162A FARP1 FARSB FASN FBH1 FBLN1 FBP1 FBP2 FBXW7 FBXW8 FDPS FERMT2 FERMT3 FGA FGB FGG FH FHL1 FIS1 FKBP1A FKBP2 FKBP3 FKBP4 FLII FLNA FLNB FLNC FLOT1 FMO1 FN1 FNDC3A FRMPD1 FSCN1 FTL FTO FUBP1 FUCA1 FUS G3BP1 G6PD GAA GALK1 GALM GANAB GAPDH GATD3 GATM GC GCA GCHFR GCN1 GDI1 GDI2 GET3 GFM1 GFUS GGCT GGH GLB1 GLO1 GLOD4 GLRX GLRX3 GLRX5 GLS GLUD1 GLYAT GMPPB GNAI1 GNAI2 GNAI3 GNG12 GNPDA1 GNS GOLGA5 GOT1 GOT2 GPD1 GPD1L GPD2 GPI GPX1 GPX3 GPX4 GRB2 GRHPR GRPEL1 GRSF1 GSN GSR GSS GSTK1 GSTM3 GSTO1 GSTP1 GSTT1 H1-0 H1-4 H1-5 H4C9 HACL1 HADH HADHA HADHB HAGH HARS1 HBA2 HBB HBD HDGF HDHD2 HDLBP HEBP1 HEBP2 HECTD3 HEXA HEXB HGD HGS HIBADH HIBCH HINT1 HINT2 HK1 HLA-DRA HMGCL HNRNPA0 HNRNPA1 HNRNPA2B1 HNRNPA3 HNRNPAB HNRNPC HNRNPD HNRNPDL HNRNPF HNRNPH3 HNRNPK HNRNPL HNRNPM HNRNPR HNRNPU HNRNPUL2 HP HP1BP3 HPRT1 HPX HRG HS1BP3 HSD17B10 HSD17B11 HSD17B4 HSD17B8 HSDL2 HSP90AA1 HSP90AB1 HSP90B1 HSPA12A HSPA13 HSPA4 HSPA5 HSPA8 HSPA9 HSPB1 HSPD1 HSPE1 HSPG2 HSPH1 HTRA2 HYOU1 IAH1 IARS1 IARS2 IDH1 IDH2 IDH3A IGFBP7 IGLL5 ILF2 ILF3 IMMT IMPA1 IMPA2 IMPDH2 IPO5 IQGAP1 IQGAP2 ISCU ISOC1 ISOC2 IST1 ISYNA1 ITGA6 ITGA7 ITGB1 ITIH1 ITIH2 ITIH4 IVD JCHAIN JUP KARS1 KCTD12 KHDRBS1 KHDRBS3 KHSRP KIF5B KNG1 KPNB1 KRT1 KRT10 KRT18 KRT2 KRT7 KRT79 KRT8 KRT9 KTN1 LACTB LAMA4 LAMA5 LAMB1 LAMB2 LAMC1 LAMP1 LAMP2 LAMTOR2 LAMTOR3 LANCL1 LAP3 LARS1 LASP1 LCP1 LDHA LDHB LETM1 LGALS1 LGALS3 LGALS3BP LGMN LMAN1 LMNA LMNB1 LMNB2 LONP1 LPP LRG1 LRP2 LRPAP1 LRPPRC LRRC59 LRRFIP1 LSM2 LSM3 LSM6 LSM8 LTA4H LUM LYPLA1 LYPLAL1 M6PR MACROH2A1 MAOA MAOB MAP4 MAP7 MAPK1 MAPRE1 MAPT MARCKS MARCKSL1 MAT2A MAT2B MATR3 MCCC2 MCFD2 MDH1 MDH2 MECP2 MGLL MGST2 MIF MIX23 MLEC MMRN2 MOS MPDZ MPI MPST MRI1 MRPL12 MRPS17 MRTFA MSN MT-CO2 MTAP MTCH2 MTDH MTHFD1 MTHFS MVP MYH10 MYH11 MYH9 MYL6 MYLK MYO1B MYO1C NACA NAGK NAMPT NANS NAP1L1 NAP1L4 NAPA NAPRT NARS1 NARS2 NAXD NAXE NDRG1 NDUFA13 NDUFA2 NDUFA5 NDUFB10 NDUFS1 NDUFS3 NDUFV1 NDUFV2 NEDD8 NES NHERF1 NIBAN2 NID1 NID2 NIPSNAP1 NIPSNAP3A NIT1 NIT2 NME1 NME2 NME3 NME9 NNT NOLC1 NOP2 NPEPL1 NPEPPS NPM1 NQO2 NSF NSFL1C NT5C NTPCR NUCB1 NUCKS1 NUCLEOLIN NUDC NUDT21 NUDT5 NUMA1 OAT OGDH OGN OLA1 OPA1 ORM1 ORM2 OSBPL9 OSTF1 OTUB1 OXCT1 OXSR1 P4HB PA2G4 PABPC4 PABPN1 PAFAH1B1 PAFAH1B2 PAFAH1B3 PALM PARK7 PARP1 PAWR PBDC1 PBLD PC PCBP1 PCBP2 PCCA PCCB PCK1 PCK2 PCMT1 PCNA PCYOX1 PDAP1 PDCD10 PDCD6 PDCD6IP PDE5A PDHA1 PDHB PDIA3 PDIA4 PDIA6 PDLIM1 PDLIM5 PDPR PDXK PDZK1 PDZK1IP1 PEA15 PEBP1 PEPD PFDN1 PFDN2 PFDN6 PFKL PFKP PFN1 PFN2 PGAM1 PGD PGK1 PGLS PGM1 PGM2 PGM3 PGRMC1 PGRMC2 PHB1 PHB2 PHGDH PICALM PITRM1 PKLR PKM PLEC PLG PLIN3 PLK3 PLS3 PLXNB2 PMM2 PMVK PNP PNPO PNPT1 PODXL POSTN PPA1 PPA2 PPARG PPCS PPIA PPIB PPM1F PPP1CA PPP1R7 PPP2R1A PPP3CA PPP5C PPT1 PRCP PRDX1 PRDX2 PRDX3 PRDX5 PRDX6 PRELP PRKAG1 PRKAR1A PRKAR2A PRKCSH PRKDC PRMT1 PRMT5 PRPF19 PRXL2A PSAP PSMA1 PSMA2 PSMA3 PSMA4 PSMA5 PSMA6 PSMA7 PSMB1 PSMB2 PSMB3 PSMB4 PSMB6 PSMC1 PSMC2 PSMC3 PSMC4 PSMC5 PSMC6 PSMD1 PSMD11 PSMD13 PSMD14 PSMD2 PSMD3 PSMD4 PSMD8 PSMD9 PSME1 PSME2 PSMF1 PTBP1 PTER PTGES3 PTGR1 PTGR2 PTMA PTMS PTPA PTPRK PTRHD1 PUF60 PURA PURB PYGB QDPR RAB10 RAB14 RAB17 RAB2A RAB5C RAB7A RACK1 RAD23B RAN RANBP1 RARS1 RASGEF1B RBKS RBM25 RBM8A RBP4 RDH11 RDH13 RDX REEP5 RENBP RFC1 RIDA RMDN1 RNASET2 RNH1 RNPEP RPA1 RPA3 RPL10A RPL11 RPL12 RPL13 RPL14 RPL15 RPL17 RPL18 RPL22 RPL23 RPL23A RPL24 RPL27A RPL28 RPL29 RPL3 RPL31 RPL35A RPL38 RPL4 RPL6 RPL7 RPL7A RPL9 RPLP0 RPLP1 RPLP2 RPN1 RPN2 RPS10 RPS11 RPS12 RPS13 RPS14 RPS15A RPS16 RPS18 RPS19 RPS2 RPS25 RPS27 RPS28 RPS3 RPS3A RPS4X RPS6 RPS7 RPS8 RPS9 RPSA RRBP1 RSU1 RTCB RTN4 RTRAF RUVBL1 RUVBL2 S100A11 S100A13 S100A4 S100A6 S100A8 SAMHD1 SCCPDH SCP2 SCRN1 SDHA SDHB SDR39U1 SDSL SEC13 SEC22B SEC24B SEC24C SEC31A SEC61B SELENBP1 SEPTIN11 SEPTIN7 SEPTIN9 SERPINA1 SERPINA3 SERPINB1 SERPINB6 SERPINC1 SERPIND1 SERPINF1 SERPING1 SERPINH1 SET SF3B1 SF3B2 SF3B3 SF3B4 SFPQ SFXN1 SH3BGRL SH3BGRL3 SHMT1 SHMT2 SKP1 SLC25A1 SLC25A11 SLC25A13 SLC25A24 SLC25A3 SLC25A5 SLC25A6 SLC4A1 SLC5A10 SLIRP SND1 SNRNP70 SNRPA1 SNRPD3 SNU13 SNX1 SNX2 SNX3 SNX5 SNX6 SOD1 SOD2 SON SORBS1 SORD SPAG9 SPR SPTAN1 SPTBN1 SQOR SRI SRP14 SRSF1 SRSF3 SRSF7 SRSF9 SSB SSBP1 SSR4 STAT1 STIP1 STOM STOML2 STX7 STXBP2 SUB1 SUCLA2 SUCLG1 SUCLG2 SUGT1 SYNCRIP SYNJ1 SYNJ2BP TAGLN TAGLN2 TALDO1 TARDBP TARS1 TAX1BP3 TBCA TBCB TCP1 TF TFG TFRC TGFB1I1 TGFBI TGM2 THBS1 THY1 TIMM44 TIMM50 TIMM8A TINAGL1 TJP1 TJP2 TKFC TKT TLN1 TMEM205 TMEM63B TMEM88 TMOD3 TMT1A TNC TNPO1 TNS1 TOLLIP TPD52 TPI1 TPM1 TPM2 TPM3 TPM4 TPMT TPP1 TRA2B TRAP1 TRAPPC3 TRIM25 TRIM28 TRIOBP TSN TST TSTD1 TTC38 TTR TTYH2 TUBA4A TUBB TUBB2A TUBB4B TUBB6 TUFM TWF1 TXN TXNDC17 TXNDC5 TXNL1 TYMP U2AF2 UBA1 UBE2L3 UBE2M UFC1 UFM1 UGDH UGGT1 UGP2 UPF1 UPF2 UQCRB UQCRC1 UQCRC2 USO1 USP14 USP5 USP7 VAC14 VAPA VARS1 VAT1 VCAN VCL VCP VDAC1 VDAC2 VDAC3 VIM VPS26A VPS29 VPS35 VTN VWA1 WARS1 WDR1 WDR91 XPNPEP1 XRCC5 XRCC6 YARS1 YBX1 YWHAB YWHAE YWHAG YWHAH YWHAQ YWHAZ ZNF74 ZYX
Column: MSB-14-e8131-s004.xls-Dataset_EV3-short_name
Caption: as outlier points. Related to Figs EV1 and EV2 and Datasets EV1, EV2 and **EV3**  Dataset EV3  Click here for additional data file

Paper: PMC6056770
